Paper: PMC5273842
Gene lists read by software from the paper's tables and supplementary files (Rummagene). Names were converted to human gene symbols, whatever the organism studied; row order is not kept.

Column: 13293_2017_Article_126.nxml--Gene_Name
Caption: In order to confirm the findings of the array data performed in cohort **1**  Real-time QPCR validation of genes using hepatic samples in cohort 1ShamLipid metabolismACOX1CD36CPT1ADGAT2FASNLDLRMGATPGC1PPARαPPARγSREBPCholesterol MetabolismACAT2CYP7a1MTTPLRH1ReceptorsErαFGFR1FXRGluconeogenesisG6PCPCK1
Genes (15): ACAT2 ACOX1 CD36 CPT1A DGAT2 FASN FGFR1 G6PC1 LDLR MGAT1 MTTP NR1H4 NR5A2 PCK1 PPARGC1A
